Paper: PMC7735419
Source: Rummagene, which extracts columns of genes from supplementary tables. Genes are given as human symbols even where the study used another organism, and not in the table's order.

Column: 12935_2020_1692_MOESM1_ESM.xlsx-Sheet1-Unnamed_2; 12935_2020_1692_MOESM1_ESM.xlsx-Sheet3-transcription_factor
Caption: factors of GPX8. The information of 37 transcription factors was listed in Additional file **1**  Additional file 1: Table S1. The information of predicted transcription factors of GPX8
Genes (33): ZNF732, SOX12, SCRT1, TCF3, KLF2, SATB1, CRX, NFATC4, LEF1, HNF1A, POU5F1, SOX17, CDX1, SRY, ONECUT2, SPIB, MAZ, CEBPZ, KLF6, TCF4, ATF1, IRF4, ELK1, FOXC1, SOX18, PRRX1, KLF4, ZNF407, IRF7, HIC1, SCRT2, EGR3, IRF1
